Paper: PMC10850011
Gene lists read by software from the paper's tables and supplementary files (Rummagene). Names were converted to human gene symbols, whatever the organism studied; row order is not kept.

Column: 11033_2024_Article_9264.nxml-Table_2-Gene
Genes (6): DRD1 DRD2 DRD3 HTT POMC TH
